Paper: PMC4474598
Source: Rummagene, which extracts columns of genes from supplementary tables. Genes are given as human symbols even where the study used another organism, and not in the table's order.

Column: pone.0130212.s002.pdf-4-C1
Caption: and the attitude towards contraception, the contraceptive methods used, as well as unintended pregnancy (**S2 File**)  Questionnaire of Contraception and Reproductive Health.(PDF)  Click here for additional data file
Genes (6): C2 C3 C4A C5 C6 C7
